Paper: PMC12124097
Gene lists read by software from the paper's tables and supplementary files (Rummagene). Names were converted to human gene symbols, whatever the organism studied; row order is not kept.

Column: 13023_2025_3823_MOESM1_ESM.docx-6-Gene
Genes (10): AGRN, ALG14, ALG2, CHAT, COLQ, DOK7, DPAGT1, GFPT1, GMPPB, MUSK
